Paper: PMC6305105
Source: Rummagene, which extracts columns of genes from supplementary tables. Genes are given as human symbols even where the study used another organism, and not in the table's order.

Column: ganc-09-215.nxml--Symbol
Genes (7): COL13A1 COL1A2 COL3A1 COL4A1 COL4A2 COL5A2 COL5A3
